Paper: PMC12145001
Gene lists read by software from the paper's tables and supplementary files (Rummagene). Names were converted to human gene symbols, whatever the organism studied; row order is not kept.

Column: main.nxml-Table_1-Gene
Genes (17): BCL2L1, CD44, ENAH, FAS, FBXO5, FGFR2, FN1, KAT2A, MDM2, MKNK2, MST1R, NUMB, PARP1, PTPMT1, TP53, TRA2B, VEGFA

Column: main.nxml-Table_1-Splicing_factor
Genes (13): BPNT2, CD44, MYO1B, PARP4, PTBP1, QKI, RBM10, RBM4, RBM5, SF3B4, SRSF1, SRSF2, USP15

Column: main.nxml-Table_3-Gene
Genes (6): CFTR, EGF, MET, MUC5B, SFTPA1, SRSF1
